Gene lists read by software from the paper's tables and supplementary files (Rummagene). Names were converted to human gene symbols, whatever the organism studied; row order is not kept.

Genes (18): ADM CDKN1A CSPG4 EFNB1 HILPDA ICAM1 ITPRIP LIF NFKBIE NR4A1 PDLIM2 POU5F1 RARA SIK1 SLA2 STC2 TEX13B VEGFA
Column: main.nxml--mRNA
Caption: RNAhybrid were applied, a total of 23 miRNA-mRNA pairs with negative correlation were obtained (**Table 2**)  miRNA-mRNA Pairs Predicted by miRanda and RNAhybridSLA2HILPDAVEGFALIFSTC2ADMSIK1CDKN1ARARAPOU5F1NFKBIECSPG4ITPRIPICAM1EFNB1NR4A1PDLIM2TEX13B

Genes (110): ABRA ADM ARRDC3 BCL2L14 BHLHE40 BHLHE41 C8orf48 C8orf58 CD4 CD80 CDKN1A CERK CHAD CHRNA10 COL10A1 CP CSPG4 CSRNP1 CUL3 CXCL8 DDIT4 DLEC1 EFNB1 EGR1 EGR2 EIF5 ELOVL5 ENO2 ERF FLACC1 FOSL2 GPRC5A HES1 HILPDA ICAM1 IL6 IMPG2 IRF1 ITPRIP JAM3 KATNAL2 KDM6B KISS1R KLF10 LDHAL6A LIF MAP3K8 MARCHF1 MEGF11 MEST MIDN MLXIPL MTFP1 MTMR7 MYO1H NAB2 NDUFC2 NFKBIA NFKBIE NOCT NR4A1 ODC1 PDLIM2 PEX5L PFKFB4 PIK3IP1 PLXNC1 PON1 POU5F1 PPM1E PPP1R18 PPP1R3C PRPH2 PYGM RAB3A RARA REEP1 RELB RFTN2 RND3 SERPINE1 SERTAD2 SIK1 SLA2 SLC10A1 SLC18A2 SLC2A3 SMAD7 ST3GAL6 STC2 STXBP5L TEX13B TFEB TIPARP TM4SF20 TM6SF1 TMEM168 TNFAIP3 TNFSF9 TUBB1 UFSP2 USP43 USP6 VEGFA VMP1 WIPF3 ZC3HAV1 ZMAT3 ZNF180 ZNF547
Column: mmc2.xlsx-Sheet1-Unnamed_1
Caption: using the miRanda and RNAhybrid software. By using miRanda, 473 miRNA-mRNA pairs were matched (**Table S1**)  Table S1. The mRNA Targets of Differential miRNAs Predicted by miRanda

Genes (98): ABRA ADM ARRDC3 BCL2L14 BHLHE40 BHLHE41 C8orf48 C8orf58 CD4 CD80 CDKN1A CERK CHAD CHRNA10 COL10A1 CP CSPG4 CSRNP1 CUL3 CXCL8 DLEC1 EFNB1 EGR1 EGR2 EIF5 ELOVL5 ENO2 FLACC1 FOSL2 GPRC5A HES1 HILPDA ICAM1 IMPG2 IRF1 ITPRIP JAM3 KATNAL2 KDM6B KISS1R KLF10 LIF MAP3K8 MEGF11 MEST MIDN MLXIPL MTFP1 MYO1H NAB2 NFKBIE NOCT NR4A1 ODC1 PDLIM2 PEX5L PFKFB4 PIK3IP1 PLXNC1 POU5F1 PPM1E PPP1R18 PPP1R3C PRPH2 PYGM RAB3A RARA RFTN2 RND3 SERPINE1 SERTAD2 SIK1 SLA2 SLC10A1 SLC18A2 SLC2A3 SMAD7 ST3GAL6 STC2 STXBP5L TEX13B TFEB TIPARP TM4SF20 TM6SF1 TMEM168 TNFAIP3 TNFSF9 TUBB1 UFSP2 USP43 USP6 VEGFA VMP1 WIPF3 ZC3HAV1 ZMAT3 ZNF547
Column: mmc3.xlsx-Sheet1-Unnamed_1
Caption: were matched (Table S1), among which 269 pairs showed a negative correlation (Figure 1D; **Table S2**)  Table S2. The Negative Correlation miRNA-miRNA Pairs Predicted by miRanda

Paper: PMC7593508
